Gene lists read by software from the paper's tables and supplementary files (Rummagene). Names were converted to human gene symbols, whatever the organism studied; row order is not kept.

Genes (21): ACSL1, ACSL4, ALOX15, ATF3, ATG3, BACH1, CHMP5, CISD2, CREB5, GABARAPL2, GALNT14, GCLC, GLRX5, LCN2, MAPK14, PARP9, PROK2, PTGS2, SLC40A1, TLR4, TP53
Column: genes-16-00716.nxml-Table_1-Gene_Symbol

Paper: PMC12192361
